Gene lists read by software from the paper's tables and supplementary files (Rummagene). Names were converted to human gene symbols, whatever the organism studied; row order is not kept.

Genes (36): ACLY ACTR3 ALDH3A2 ANXA2 AP2M1 ARHGAP1 ATP5F1A ATP5F1B ATP6V1B2 BSG CCT3 CORO1C DDOST DDX3X EEF1A1 ENO1 EZR GAPDH GNAI2 HNRNPU HSP90AB1 HSPA8 HSPD1 MSN MYH9 NCEH1 NHERF1 PARVA PDIA6 PI4K2A PKM SEPTIN7 SNX17 SPTLC1 SYNCRIP TUBB4A
Column: v1.xml-Table_1-Gene_Name

Paper: PMC4690797
